Paper: PMC2691578
Gene lists read by software from the paper's tables and supplementary files (Rummagene). Names were converted to human gene symbols, whatever the organism studied; row order is not kept.

Column: pone.0005878.s001.xls-qFDR_0_01-Unnamed_2
Caption: value (qFDR)<0.01 (approximately p value<0.00076), we detected significant correlation in 7,207 miRNA-mRNA pairs ( **Table S1**)  Excel spreadsheet containing all miRNA-mRNA pairs with significant correlation (qFDR<0.01).(3.28 MB XLS)  Click here for additional data file
Genes (2072): PHLDA1 CCND3 PDXK ZNF680 MIS18BP1 E2F7 AEN FOXO3 RSPH3 GINS2 ZNF486 VWA5A KRT75 PMPCA TAPT1 CDCA8 CAMK2D PTTG1IP SMG5 MXD3 IFT27 RAP1GDS1 GPR146 TJP2 ZHX2 DHRS3 TAF6 FHIP2A TFB2M ING1 PSMB10 ZNF395 SCAMP3 GNPDA2 TK1 TRAF3IP2 MCM2 UBL7 CD47 PEX5L HAUS4 MEF2B LIN7A CLIP4 PCTP SLC12A6 PAPLN MAPK1 LTV1 CNR2 BUB3 COCH PDE6B LRRC49 ID2 TRIM21 CR2 POLE2 LGMN GIMAP1 PNKD RAI1 GRK5 ZEB2 NT5C HS2ST1 LMBR1 POGLUT1 PMF1 ABCB6 RPL23 NME4 PRADC1 AAMDC DNM1L MYO1D ATL2 TSPAN9 ATAD5 PI4K2B POLD1 NIBAN1 NFYB PCBD2 RIMS3 POU2AF1 LCP2 SPTAN1 USP35 PRKCB CASK HECW2 PLAGL2 MCTP1 NUP214 TTL TRERF1 CYTH2 TBX15 SLC9B1 TIRAP DDR2 ZNF586 DCLRE1A SLC25A33 IZUMO4 SLC25A10 SLC2A4RG NMI ARAP2 SKA3 CD300A IPCEF1 ASF1A GRINA AEBP1 PPP1R11 ELAPOR2 SERINC2 IFT57 PLCL2 DKC1 CMTM7 TLK2 FOXA3 PDE6G EIF3L KLF13 TRIP13 PTK2 TNIK ULK2 BAMBI RCE1 ADAM19 SCHIP1 SLC9A6 STK38L PPAT PXMP2 CKS1B TMSB10 LMNB1 MTURN RNASE6 BRMS1L RRM1 ANKRD50 CSGALNACT2 ANGEL1 CNPY3 TSLIG3C PPFIBP2 PRG2 PTGER4 ELF2 CAPZB ARFGEF2 TSC1 PRICKLE2 ZNF519 SLC10A7 PCDHGB5 ITPKA ADPRH ALG2 GDI1 PRPSAP2 COMMD1 HDHD2 LHFPL2 DHFR FIG4 MLX PRRT3 SESN2 FIGNL1 PEX26 SH3KBP1 EFHB MTPN TCN2 STARD7 USP4 SAMSN1 MON1B CHMP4A MIDN AKAP7 GK PRDX4 NIBAN2 RBM12 USP24 METTL8 TAPBPL ZBTB32 NR1H2 CDC14B USP30 HSPA9 HSPA1L MCM7 ARSD CYB561A3 YIF1B ARL14EP BARD1 OAS2 PCNA CRYL1 COQ9 KCNG1 EEIG1 CCL20 FBXO5 VTA1 GPM6B UGP2 PKN3 IDNK BCKDK CENPL PSMB2 RALBP1 DARS2 AFG2B SPOCK2 PSME1 SAMD9L MEF2D ESPL1 MVP ANXA1 NELFCD GJA3 RANBP3 ARL4C AGAP3 TTF2 CEMIP2 NEDD4L PIM1 IRF1 NUDT22 PCGF1 TIAM2 TMEM86B PLSCR1 PPOX CTNS CD6 ZSWIM8 C1GALT1 SREBF1 HRK TM2D2 NOL11 POLE OPLAH PLAC8 SLC35F2 MRPL1 KLF6 PARVB FUT8 HDDC3 UBE2T GIMAP6 DRC4 RHOU ATP6V0B UBE2J1 OFD1 PEX2 FAM133B DAAM2 TUBGCP3 FEM1C KIAA0319L MYO6 DUT SLC37A1 ANKHD1-EIF4EBP3 PLD1 KIF20A MAP3K5 HAGH P2RX7 STC2 BEX5 JMY HNF4G IFIT1 PYCARD IRAK3 C1orf198 MREG ANKRA2 STK32B ANK1 AURKB PTPRE SEC22C RAB6B MAL PDCD2L COP1 PCMT1 SLF1 CD2AP B3GALNT1 DCAKD TRA2B LAMP5 SPRED2 VAPA TNFSF10 C17orf58 NPAS1 AP1M1 WDR76 LZTFL1 HSPA1A DICER1 RAB2B FIZ1 RNF185 NRXN1 NASP ZNF513 PMEPA1 PRIM1 ADIPOR2 TSPO PIR DCAF6 BICDL1 ETHE1 GCNT1 FARP2 TXNDC5 MTFR2 HSF5 STK17B DDIAS DAAM1 ESAM SLC35H1 EXTL2 SLC7A6 BTBD10 PLD3 SAV1 GFOD2 LDLRAP1 C1orf162 GALK1 SLC39A14 PGLS FUNDC2 MAPKBP1 ST7 CCDC136 SLBP PRKAG2 HOXB2 CEP70 LRRC1 HASPIN BPNT1 SNRPB IKZF2 AKIRIN1 MRPL44 TMEM134 NRM UBE2L6 ITGA4 MRPL50 CREBBP H1-3 ECHS1 CDIN1 BASP1 DNASE1L3 DNAJB5 THOC6 LDLRAD3 ECI2 CARS1 UQCC2 PWWP2B MND1 ZC4H2 CBFB POFUT1 ZNF22 SNRPE CA2 DSCC1 CHMP4B NME8 ABCA6 L3MBTL2 MBOAT1 RBM4 NSG1 POLR3GL HSPBP1 CDC45 MACF1 RPL37 ROCK2 FAM222B ZMYM3 MFSD2A COL5A1 FAABTP SPOUT1 LRCH1 LCMT1 CYRIA YPEL2 LMO3 ADD1 ALG6 USP1 CD96 SAPCD2 SH3YL1 ZKSCAN1 PDE9A ZDHHC6 GOT2 NUP107 CETP KCNMB1 CTSA AP3D1 MXD4 IFI6 CIC TRIM9 GPHN ZFAND2B MGAT3 CAPN7 ID3 EHBP1 HIRIP3 ABRAXAS2 LPIN2 ANKRD29 TENT5A KIF3B CCSAP GNL3 TMEM145 TSPAN4 TBL1X CARD11 PREX1 PDLIM1 ZNF629 ACY3 OAS1 RECQL LRRC26 PSRC1 OAS3 GRN CBX7 UBE3B TRMT10C SSB RIOX2 SIPA1 MAP7D2 TOP2A HERPUD1 RNASET2 MAP1LC3B GLRX2 RAD54L MAN2A1 EME1 STK24 AKIRIN2 KIF2C DHRS13 NUDT1 PARPBP CCL17 HEY1 FLNC DNAJC18 DAPP1 STAMBPL1 LONP2 PLEKHF2 PLCG2 NRIP1 SRP54 LONRF1 DNTTIP2 IL19 GALNT2 RPL36 DGCR6 RICTOR ESCO2 RUVBL1 HDAC6 FIRRM ARL6IP4 LAX1 RCBTB2 DYNLT1 SNTB1 TOPBP1 HMGB2 CHEK1 ISG15 ZNF280D LIMS1 OGFRL1 ZNF551 SVIL PDCD1LG2 UBAC2 PERP MBTPS1 BKGD HIVEP1 BIRC5 PLCB2 SLAMF7 RBMS1 LGTN NT5C3B KNTC1 BEND4 RORA SF3A3 STK3 IMPA1 HEBP1 KIF14 TERF2IP CDC14A TTK IL16 ADAMTS6 GSPT1 BTBD3 KLF12 ANKS1A ACVR1B PLK4 FBXO8 ISX ATP6V0A2 FSCN1 GNG7 YJU2 EML2 MMS22L TTC39C TNFSF13B CD79A C8orf76 CD79B CD55 LGALS1 TRAF2 TMEM140 MARVELD2 GIMAP7 PSAP SLC37A4 MINPP1 BTN3A2 JAK2 E2F8 DNAJC7 LDLR RAB30 AAAS HSPA1B IL10RA SKP2 SULF2 CDC42BPA LXN HIC2 BANK1 ZNF112 ZFP36L1 ACAD9 UHRF1 ANGEL2 RB1 ZNF26 TNFAIP6 VCF1 CTNNBIP1 MYO9A REXO2 GIMAP5 FBXO16 MOXD1 NEU1 PPFIBP1 CIPC USP36 SMIM7 ZC3HAV1 NANS SYAP1 CSRP2 CLN5 ACVR1 CHST10 GPR55 SPECC1 PLXNB1 ADAM23 IDE FGD3 DIAPH2 CYB5R2 ZNF548 GPC4 MYH9 FAIM XRCC3 FRMPD2 CHST7 ARID3A KIF20B HMCES HS3ST1 TTPAL COG3 MLLT11 HMGN5 HK1 INPP1 CENPF PRKCI PPP1CB LSAMP HOOK1 DTNBP1 PLEKHM1 CAAP1 KIF4A VAMP4 JARID2 SYNJ2 EIF3H MARCKS IL3RA PLAA PRRX1 BUB1 ABLIM1 TEDC2 TOM1L1 CDC25C C11orf24 UTP4 ZNF273 SMAD5 MID1IP1 PSMF1 GNA11 CEP72 METTL2A CCNA2 ASPM NUBPL PSMD9 SPACA3 CEP152 PLA1A ST3GAL4 FAM20B TYW3 ATP6V1H MCM4 B9D1 TSC22D3 DDN GAB2 UBE2B UNG KIFC1 MRPS12 GBP4 TXN FAR2 SSBP3 CDKN2D LYST GPC2 OGFOD1 SLCO5A1 CHDH SMC4 PLA2G15 ZSCAN18 CIRBP TCTN3 ATP6V0C TSPAN32 EML4 CLIC4 MGST2 RNF44 CACNB2 CASZ1 RIOX1 KIAA1191 DMPK IQGAP3 CCDC22 ARHGAP24 RPL30 ABAT MCM3 ITPRID2 NDEL1 FOXM1 FBXO22 ADGRG5 HOXB4 RUBCNL CYP7B1 DUSP4 HYOU1 BATF3 KLHL21 SNX11 ZNF763 ZZZ3 BRD8 LMTK2 AP1S1 DYRK3 RNF144A NIBAN3 MNAT1 DENND5A MRGBP SPIDR ALDOC PRC1 GBGT1 RBPMS2 DUSP5 HERC5 SEMA4B PTPN11 ELOB POMGNT1 PECAM1 ERAL1 SELENOW YWHAZ KIF1C SCML1 CCR10 RNF34 ACTN1 TMEM187 PRMT1 CGN PCIF1 TMX4 NXT2 SYTL3 VEGFA VCL PRMT5 RGS12 LCE1B COQ4 GAS2L3 PAICS BZW2 SMAD7 SCLY DPP7 NME3 P3H3 MCM10 FRMD3 EFEMP2 SEC11A LACTB TMEM131L GLYATL2 BRI3 MAPRE2 MELTF CYP4F3 XRCC5 SCRN1 HCN3 PDK2 TLE5 ARFGAP3 CEP57 OXR1 E2F2 TBPL1 TBC1D17 DBF4B IL18RAP IFI44L TTC3 FUT4 SMARCA2 FANCD2 LCE1C PFKFB4 ARL8B BCL7C CXCL12 KCNN3 PPIA TXNDC15 TLCD1 LGALSL DACT1 IDI1 CDC42BPB KIFAP3 PCLAF DGKA CYCS EIF4A3 IFIT3 MAML3 JPH1 RAD51AP1 TPRG1L RAB3IP ACKR3 TMEM161B CYTH1 MKLN1 LAMTOR3 GZF1 HMGCL CD200 TENT4B PITPNC1 ANAPC10 DNAJA2 STEAP1 SLC15A3 ECE2 PI4K2A GARRE1 CD19 INTS3 MCTP2 TPST1 HNF1B UST MFGE8 CD38 PSME4 FLCN TRPV2 NUDT21 GLT8D1 PRELID3A COQ2 MBD4 PFKP YES1 YPEL3 ZNF165 MNX1 MARCKSL1 TNS3 GNAS PHF11 ATP1B1 CEP55 RPP40 PRPS2 MRE11 ASCL1 NOCT NFYC COPS7B ELK1 SAT2 HELLS SOX9 RGS20 FANCC CSE1L FN3KRP C16orf54 C4BPB MARCHF1 GALE TNFRSF19 TNFRSF21 ILK RERE PGM2 POLQ RIN3 TICAM2 TYMS TNFSF13 SLC66A3 WT1 SUDS3 PGAP3 EPB41L2 ISYNA1 CSK FAM13A MAP3K11 SEC61A1 OLA1 CLASP1 CDKN2C CLCF1 ORC1 JUND ELP4 CD84 KHNYN HMX2 IFITM1 ATAD2 CDC7 OARD1 NEUROG2 PM20D2 CPSF4 DEDD2 PITPNM1 SNAP23 SFT2D3 DYRK2 BLNK TP53INP1 RPL23A OGDH A2M CERT1 PPP1R21 SH2D1A SLC25A19 IL7 FUBP1 SNX10 HDGFL3 BTBD1 CCL25 RBL1 ELF3 SPRED1 NEK6 CHAMP1 NR1H3 CDK2 BSCL2 PDXP CRY1 C1orf159 PRKCE SACK1H TRAFD1 ANO10 CTNNA1 SMAD3 LAP3 NBN ST3GAL1 TRAPPC2 NDUFS2 ZPR1 ITM2B NFKB2 ABCA9 DENND1A TMEM52B SORT1 FAM120B STRADB PARP12 CPNE8 CPT2 TAGAP FBXO33 ZNF207 ARL2BP ECH1 OAT ICAM2 PRPF4 NDUFAF3 IQGAP2 BIN2 CIAO1 COTL1 MTM1 TCEA1 CDKN2A CHST2 AFAP1L2 FANCL TTC23 KYAT1 YIF1A HECTD3 ST13 PCBP4 DHFR2 ZNF358 SLC12A2 RHBDD2 SLC27A3 CYP1A1 CA5B NFYA DNAJC9 HES5 SGO1 CLCC1 GABARAPL2 PIPOX WNK1 FMO4 NAGPA TMEM263 CCNDBP1 OR5H6 PARP2 CEP76 MUCL1 PHACTR2 SCYL2 ZNF417 ADAP2 RASSF7 FBXO32 IFI44 TMEM62 MPHOSPH6 LRRC8C BLK RFC3 ERLIN1 LUZP1 TMEM200A SLC35A3 RBM12B CKLF RAB11A SLC12A8 PTTG1 SMIM29 TRANK1 GAS2 NUP85 GNPTAB FRY MAP3K20 PPIL2 FANCG CIT CREG1 PASK USO1 INAVA MMP7 EVI5L TESK2 JAZF1 TBC1D23 TNFSF4 ZFP90 MTCH1 LAMP3 SEMA6A RALGPS2 PAGE5 RNF122 PON2 HMOX1 MAP3K4 GTPBP2 ZCCHC7 SLC9A1 IQCC THUMPD2 LLPH SERPINA10 OTUD4 DR1 ZNF573 MELK GART TAB1 C1orf53 BTN2A1 ENPP2 ASAP1 ERMP1 MYO1E MSX1 SGK3 GNB5 ADK UIMC1 S100A10 ERMARD AGRN IKZF5 ZHX3 CMTM6 ASXL1 CD44 GAMT PPP6C MALSU1 SEC62 IL13RA1 UQCRH KIF21A TANK MBOAT2 ASTN2 KCNJ4 ANTXR2 ARRB1 LY6E PSMA1 LSS SIDT2 CHCHD7 IL4R SEC61B FKBP15 SHQ1 FKBP5 DAG1 HCK RAB31 TAF6L DBNDD2 HAUS8 ANLN JAK1 LPAR6 RPP14 RHOH TAF4B H2AZ1 ETV6 SGO2 IL1R2 PDP1 SRSF7 EBI3 ADNP2 LRRK2 CNDP2 SF3B1 ANKRD28 FECH EPDR1 ABCB10 SLC35F3 ZNF823 CDC40 BNIP3L COMMD3 ANKRD16 CNTRL WFS1 ARHGAP25 EIF3G WSB2 SH3RF3 TFDP1 RNASEH1 NUP42 LRRC28 HMGCS1 CYP2R1 SLAMF6 STAT5A ALOX5AP SLC16A5 KIF6 FCGR3B AKR1A1 TNFSF12 CWC15 LGALS14 PRR3 VEZF1 LBR TNFAIP2 LARS1 PPP3CA AP1S3 H2AC8 GMPR RAB38 SERPINH1 CLCN7 CMTM3 ZNF250 TAP1 RRM2 GSTP1 ZBTB46 DEK PRR5 MAP2K5 DNMT1 TNFRSF13C ETS1 SERBP1 SV2A FAM241A ORMDL3 PHF19 TFRC PAPSS1 OCIAD2 C3orf52 TXNRD1 CYP20A1 MEF2C TGFBR3 GPR65 PTPRK UBE2N AGMAT RTL8A OSTM1 JAML TMF1 ZNF770 NDC1 SMIM14 SNX30 PPARGC1B KPNA1 MTCL2 SLC12A9 A4GALT CHST4 SYNE2 CDK5R1 DPY19L1 ELL2 MCRS1 TESC SEPTIN9 GATM FYTTD1 SYS1 CTSZ TMEM38B DMD CLIC1 OIP5 TMEM59 MYADM GCH1 PIP4K2C SELENON SDCCAG8 PLEKHA1 FAM89A RTKN BCL2A1 ARL1 UHRF2 RTL6 IL15RA ASNSD1 ATXN10 ITPR1 ALDH2 MPRIP ETFA TMEM138 VPS16 STMN1 MED13L PPP1R10 SLFN11 KBTBD8 NEDD9 NUF2 TAF1A ZNF442 SF3B3 LARGE1 TM2D3 NLGN4Y PGRMC1 UBE2F CHLSN F8A1 BTBD7 ADIRF THEM6 CDT1 FAM76B SNX22 RASSF2 CA4 UCK2 C2orf42 THAP10 H2AC16 ATOX1 CDCA2 FXYD2 PBX3 MYL5 SHISA5 CDCA7L ZNF134 GTF2H1 CDCA7 GRHPR KANK2 UFC1 H2BC11 UAP1 ANGPTL2 CDC37L1 SRSF9 GPR160 RPL37A WARS1 GPRC5C PRSS16 IMPA2 CCNE1 MOB1B IFIT2 SYNPO2L SP4 RCAN3 HNRNPA1 COMMD7 P4HA2 CRKL SUCLG2 MPP1 IDS ZWINT CCDC28A ARMC9 UBR7 GOLGA5 LRRC4C WDHD1 TUFT1 ATP2A3 SALL2 MBNL3 GLRX EHMT1 CRADD RGS10 P2RX1 GGA3 PDCD1 HDAC2 PXN FJX1 KANSL1 INSR KLHL18 CREM BTBD2 RNASEH2A ACSM3 RCAN1 CBFA2T3 BLM GPX4 H3-3A ZDHHC14 SMARCD2 ARL6IP6 SPC25 ARHGAP10 CDC42EP4 GMFG CIDEB LIX1L ERICH3 SIAH1 LIG3 SCD RFXANK SCARB1 PYROXD2 SPRY1 SETBP1 TRIM2 TSPAN12 TRIM6 SPAG9 CDS2 EGLN3 SAMD14 FBL COPZ2 SLC25A34 PPP1CC PRKAR1B LRRFIP2 CMIP C5orf15 FRS3 LAMC1 DLG1 HMMR HYAL4 CNIH4 CTNND1 ANP32B PIGU DCTN6 SLC27A1 GTF2IRD2B G2E3 RFC1 ITGAM HADH ACTL6A STING1 CCDC138 GLDC KMT5C EAF2 PBX4 INF2 PPHLN1 RCL1 RASGRF1 CSNK1G1 POLD3 RIT1 CCT6B MYCBP2 IFNGR2 CDC25B PPP6R1 USP11 TNFSF9 SYBU ALAD APOBEC3B NUP37 WDR13 HOMER2 GHITM FEZ1 DLL1 AKNA FAM111A TASL SNUPN TRAPPC10 GCSAM DPH3 ARHGEF39 IGSF3 ARHGEF5 HDAC4 CD86 EIF2B2 CAMK4 TMEM273 BAIAP2L1 RNF149 RPL14 TNFRSF1B IKBIP CCDC92 P2RX2 SPACA9 RGPD8 PMM2 RARS1 ABHD17C PPARG KLHL3 ATP11C GGA2 LARP1B FAM3C PDHA1 GOLGA7 XPNPEP1 ORAI1 ALDH5A1 KLHL6 TMEM234 IPO11 YY1AP1 ADD3 CERKL BAG3 CDRT4 GPRASP2 STX16 RAD51 VRK2 CCDC77 ITPRIP PRICKLE1 BLTP2 TNK2 RHPN2 FURIN ICAM3 PLCG1 ZBP1 RRP1B SPIN4 PBDC1 PLEKHG3 ALDH4A1 TP53BP2 GBP2 RARA KATNAL1 CPXM1 STN1 UPP1 SGK1 CXXC4 PIK3AP1 NGLY1 CDC34 NFATC1 BSDC1 CCNQ EIF2AK2 EPS8 ADTRP PIEZO2 TMEM79 SPIN3 ETV4 CTU1 WDR26 CRIM1 APOM PRCP CCDC34 NFE2L3 DDB1 ZNF433 ATP6V1D CAB39 CD2BP2 TRIP12 TGM2 EP400 REL RAB4A RELL2 HNRNPDL NEXMIF TBL1XR1 SYNM C1orf122 BCCIP RBM18 KCNK1 LIN9 DAPK1 RBBP9 NECAB3 GRM8 ICA1 SPARC IL17RB HSBP1 SLC29A1 CEP128 PRTFDC1 RNF24 TMEM116 TNFRSF1A TNF DHX32 NHERF1 NABP2 ADPGK MTPAP CYBRD1 FBXL12 CENPM TBC1D9 ISOC2 SUMF2 GCAT COQ7 DUSP10 NETO2 ISOC1 C12orf60 PIK3R1 GINS4 GPX2 RHOB ISCU METTL4 SEPHS1 PLEKHA7 C1RL ACY1 MPC2 P3H2 LPP PGRMC2 HDAC8 AQP9 LPAR5 SUSD6 OGFR PKD2 SFT2D1 JAM2 TIMELESS IFNLR1 FLI1 TNFRSF8 TIMMDC1 GNA15 SDC4 HES4 RASSF6 LAPTM4A CCT4 EEF1AKMT1 PBX2 PIMREG TNS4 VKORC1 MYOZ1 NDUFA12 SV2B TCEAL4 CD74 FLOT2 DNAH17 TIMM23 RNF157 MRPL52 TFPT MTFMT TLCD5 HIGD1A CST3 RIPOR1 ZMYM6 SYT15 RIPK2 BCL9 IL12RB1 GPER1 SOX4 XPA CKAP2L DBN1 PARP3 SUN2 VPS37D PRKD2 HOXB7 GNAI2 PRXL2C BCL2 CELF2 DLGAP5 FNDC3B BCAS1 CDCA5 NANOS3 PARD6G AGPAT2 PCNX4 FADS1 EIF3D ARHGEF7 CCNC SPRY2 INPP5A RAB9B CD83 NDUFS7 CDK6 FOXN2 TMEM154 S100A11 FBXO34 GIT1 ZNF644 CNOT11 MXI1 TPM1 KRAS ZCCHC14 BECN1 TPM2 EXO1 DBNDD1 NSD2 SLC47A1 KIF15 MIS18A FADS3 MAST4 ASF1B LAT PIGC TMEM97 HNRNPA0 FCGRT RGL2 NTHL1 LIG1 CAPG TDRKH MSRA NET1 ITGA5 DIAPH3 DOK2 PRKCZ B4GALT5 PTEN ABCB4 CNKSR3 TEAD4 MTF1 DISP1 AKAP13 ZSWIM6 SLC25A46 KLC1 PHLPP1 CANX PRLR ZFAND5 IFITM3 ARID3B GPATCH2L AIP ST6GALNAC2 DNAJA4 BEX4 MKNK1 GMIP CBX2 PHGDH ARAP1 RGS13 MOAP1 GRAMD2B TRIM69 TPK1 JAM3 AMPD3 DNASE2 RSRC1 IFITM2 NKD2 MIPEP NECAP2 POLD4 CCR7 CYP2J2 RGCC HACD1 TUBA4A ACP5 H3C6 ATG4C TBC1D7 RANBP6 DNAJB12 LFNG TFAM DNA2 SELENOH CD27 TASP1 RIDA ZNF415 SLC18B1 ZC3H10 CHCHD10 SARAF CCT5 DEXI CAVIN1 CD46 VIM SEPTIN10 REPS1 NOC3L E2F1 ENDOD1 INO80 IFNA2 AGK FCRL5 RPSA RING1 THAP12 CLYBL OTUD5 ZBTB44 SETD2 RFC5 LTB MTMR11 SGPP2 BCL2L10 PDCD5 ZBTB25 CARMIL1 CILK1 TSPYL1 NIPA1 HPCAL1 RAB34 TMUB1 MTMR14 SUPT3H RABGAP1L DENND6B PBK SEC24C CASP8AP2 CCNE2 MRFAP1 ZNF789 LAMP1 TRIP10 ZNF69 NIPAL3 MASTL KLF11 PPP1R26 ANKRD13A TRIM4 RBPJ PPIC RPE SLC44A2 BUB1B SIRPA SMYD2 RNF114 SLC8B1 ELF4 CARHSP1 FGD6 UNC119 HTRA2 OSBPL2 SGMS1 PAOX RHBDF2 SLC25A17 PABIR1 LIAS TMEM39B PARP16 TRIM24 KYNU EMID1 NCAPD3 RMI1 RPL7 MSH6 AVEN BHLHE22 SASH1 JADE1 RAB35 BCL11A KRABD3 PRR11 ZCCHC3 PIGO PIK3IP1 HNRNPD MRPS27 RGS19 ABCA5 CD320 MRPS6 HAVCR2 PLAAT4 SLC39A10 ZBTB47 NEIL3 BUD31 SMC3 ME2 GUCY1A1 TMEM51 ZNF532 HEATR3 NEDD4 HGH1 SNAPIN UBE2E1 ZNF335 PEX16 KDM5B RUNX3 ZNF319 PLAG1 EIF3J SMAD4 ZNF285 GCNT2 DNAI3 PAWR SYNGR3 MKKS CTSC FAM81A RAB8A NOMO1 NOP14 HSD17B14 COIL ABCG1 LRRC34 NEURL2 MTCP1 CBLB CYP27A1 NREP PPP2R1B H4C3 PBXIP1 STX12 PDE6D ELOVL6 CORO1B UBA7 SLC6A4 RMC1 SPAG4 AHRR HTATSF1 NPC1 RFC4 ABHD3 ADCY6 USB1 PINK1 POLB PDZD8 PCF11 MSL3 TIGAR GTPBP3 COPRS TMEM14A TNIP1 TAF5 ZNF711 AK2 PRXL2B LSM4 CAPRIN1 HEBP2 RRAGC STAP1 MMD TLR7 NCF2 PCBD1 CHST6 GCC2 H2BC5 NIF3L1 AIF1 ISG20 ITGB1 KATNA1 ATP13A3 ITGB2 NADSYN1 RRAS DTL CHST12 PGBD3 PTPA COX6C STPG1 ZSCAN2 F13A1 BTF3L4 BLOC1S6 NUSAP1 SUPT6H VNN2 PDCD11 CHAF1B SRI EDARADD CCNB2 ZNF174 CDNF ARHGEF6 SVBP CENPK STARD4 RFX2 SGF29 CHMP2B ATP2B4 YPEL5 S100A3 GPX1 IFI35 VAV2 STEAP2 SET MTA2 MYSM1 DEPP1 ST3GAL2 DCLRE1C KLF9 DDX18 RTP4 TFCP2 TGFB1I1 RBM14 KCNMB4 WBP2 TTC21A FCHSD2 TOM1L2 TBC1D2
